Source: Rummagene, which extracts columns of genes from supplementary tables. Genes are given as human symbols even where the study used another organism, and not in the table's order.

Genes (16): ACKR2 C2 C3 C4A C5 C6 C7 CD80 DIO2 DIO3 MAB21L3 NDUFA2 PLEKHM1 SEMA4D TWF1 UBA7
Column: materials-17-01253.nxml-Table_3-ID

Paper: PMC10971906
